Paper: PMC7850985
Gene lists read by software from the paper's tables and supplementary files (Rummagene). Names were converted to human gene symbols, whatever the organism studied; row order is not kept.

Column: Table_2.xlsx-Sheet1-Gene_Symbol; Table_1.docx-0-Gene_Symbol
Caption: coverage (%), PSMs, unique peptides and Score Sequest HT: Sequest HT have been provided (**Supplementary File S2**)  List of 347 proteins from LC-MS/MS analysis with their accession, gene symbol, description, protein name, molecule weight, sequence coverage (%), PSMs, unique peptides, and Score Sequest HT: Sequest HT  Click here for additional data file
Genes (346): SND1 VDAC1 TF G3BP1 UBQLN1 PAEP FKBP1A KPNB1 NPM1 PGAM1 PRDX6 PSAP CBX1 SCP2 LETM1 TPI1 KRT5 ANXA5 ATP5F1A DSTN IGLL5 STMN1 EEF2 PPIH CCT6A CACYBP LCP1 SFPQ PRDX3 AHCY DSP FKBP2 LDHA KRT6B C1QBP FLNB CRABP2 PCBP1 PSMA6 STIP1 PRDX4 PEBP1 GSTO1 VCP DCD LMAN2 GM2A HBA1 SERPINA1 NME1 CLIC1 HNRNPAB RANBP1 UBE2N NUCLEOLIN SF3A1 HSPA5 TWF2 CALR CIRBP CSTA SKP1 ACADVL CASP14 PKM CFL2 KRT8 KHSRP ANXA7 PA2G4 ARHGDIA YWHAQ MDH1 APMAP LGALS1 PYGB DYNLRB1 PSMD11 PRDX1 HPX CFL1 CRNN HNRNPM TNPO1 PFN1 HLA-A HNRNPK TKT ACO2 RAB11B TFRC HSP90B1 AHNAK KRT19 LTF PRDX2 SOD1 HSPA1B TUBB AZGP1 CAPN1 GLO1 GLRX3 RPS3 TGM1 ENO1 BSG IMPDH2 FLNA S100A9 ACTN4 PTBP1 CALU ACTN1 TXNDC17 ETF1 GOT2 GET3 CLTA CLU S100A11 PRKCSH ATP5PD CANX HNRNPA2B1 ACTG1 YWHAE PLS3 PGLS CYRIB NAP1L1 GDI2 USP14 TTR CSTB PSME1 SH3BGRL3 SERPINB13 HSPD1 UQCRC1 HNRNPR TALDO1 MTPN MYL6 HSPA9 PIP FKBP10 BPIFB1 MANF CLTC CD59 HSPA4 HNRNPDL GC ITGB1 SUB1 MYL12A TXNDC12 XPO1 CDC42 ST13 KRT10 PGM5 RBBP7 HNRNPC ARF1 GRN LCN2 AP2B1 CALM2 CCT4 COX5A HSP90AB1 MUC5B ITGA2 RPL12 TPD52 RPLP2 NACA ANXA2 VCL ITGA3 RALY CAPN2 PSMD2 KLK3 HSPA8 LCN1 DYNC1LI1 PUF60 COL1A2 ANPEP PCBD1 ANP32A RPS18 PSMA7 UBA1 EEF1G FSCN1 FABP5 COTL1 PPIB UBA52 CNN3 NSFL1C PDCD6IP ANXA4 CNPY2 MYDGF NOMO2 CCT3 TMX1 S100A13 RTN3 CAPZB VIM PTGES3 SET PDLIM1 MLEC SLC3A2 GPI PCBP2 ANXA3 TUBA1B YBX2 FKBP3 PPP1CA RPLP0 DLD DLAT HSP90AA1 RCN1 HSPH1 TMED7-TICAM2 CSE1L APOA1 TPD52L2 RHOC TBCA PDIA4 BLMH ENOPH1 RMDN1 FCGBP YWHAZ PGK1 S100A7 ALDH1A3 CTSC MSMP EIF4H RBMX EIF1B ANXA6 S100A8 NUDC CBX3 KRT7 PDIA3 PPA1 ADGRE5 GAPDH PABPC1 ACAT1 TGM3 COL6A1 CTSD PIGR ANXA11 TRIM28 TAGLN2 DDX39B DBI CCT2 CYCS LRRC59 EIF6 CAPZA1 LRPPRC DDB1 CYB5R3 PRDX5 ALDOA HSPA13 ELAVL1 NPTN RPN1 DNAJC8 HSPB1 PDCD5 HSPE1 DEFA1 PSCA HNRNPA0 VDAC2 YWHAB JCHAIN HNRNPA1 PGC KRT1 TLN1 APEH KRT9 HDGF RAN CCT8 MIX23 HBB FH FKBP4 RPS12 PLIN3 NENF MDH2 TPT1 LDHB A2ML1 PROCR ATP5F1B KRT13 CCT5 EEF1D ERO1A KRT18 PDIA6 PPP2R1A P4HB CPNE3 ANXA1 COL1A1 COX6B1 TXN RAB7A CYB5B C3 ZPR1 PSMA3 SERPINB3 CALML5 SNRPA1 PDCD10 SDHA SSB HPCAL1 TXNRD1

Column: fimmu-11-600660.nxml--Protein; Table_3.xlsx-networkanalysis_selected-Protein; Table_3.xlsx-networkanalysis_venn-Selected_protein
Caption: (HSP90AA1, HSPA5) are known to be associated with metastasis of prostate cancer (Figure 5; **Table 2**)  Shortlisted proteins from the network analysis of rfhSP-D interactome with reported expression in prostate, prostate cancer, prostate cancer metastasis and their association with apoptosisProstate expressionaGAPDHHSPA8HSP90AA1HSPA4TPI1ENO1VCPCCT2HSPA5LCN2EEF2ACTG1HSPD1PDIA6CCT8S100A7HSPA9LCN1HSP90AB1CCT5
Genes (20): ENO1 EEF2 HSPA4 HSPD1 HSP90AA1 S100A7 PDIA6 HSPA9 HSP90AB1 VCP ACTG1 LCN1 CCT8 HSPA5 LCN2 CCT2 TPI1 GAPDH CCT5 HSPA8

Column: Table_3.xlsx-networkanalysis_all-Proteins
Caption: CCT5 were selected and ranked based on connectivity, perturbation, and disruption scores (Table 1; **Supplementary File S3**)  The PPI network of 347 proteins was analyzed for network parameters to shortlist critical proteins of the rfhSP-D interactome. 20 proteins were selected and ranked based on connectivity, perturbation, and disruption scores  Click here for additional data file
Genes (345): CYB5B ANXA2 FLNB ACAT1 PGC CSE1L PCBP1 KRT5 GOT2 BLMH ACADVL AHNAK VDAC2 SERPINB13 DDB1 SCP2 AZGP1 BSG KRT10 PPIH PYGB ANP32A APEH CD59 COL1A1 TKT ANXA1 BPIFB1 EIF1B KRT19 TAGLN2 ANXA6 CLU HNRNPM NME1 HSPE1 PIP SERPINA1 UBQLN1 PDIA6 PRDX1 CYCS UBA1 EIF6 MUC5B CNPY2 ITGA2 GM2A MDH2 UQCRC1 RANBP1 PSME1 DSTN S100A9 PPP2R1A CCT4 ETF1 ANXA3 S100A7 PFN1 SF3A1 CIRBP KRT13 USP14 UBE2N GET3 FKBP2 YWHAB CAPZB KRT1 ACTN1 RPL12 ALDOA SERPINB3 KPNB1 HSP90B1 CCT2 CPNE3 TGM1 NPM1 G3BP1 LRPPRC DCD TBCA PSMA3 PEBP1 TWF2 CANX MANF PIGR C3 VCP PDLIM1 CLTC PPP1CA CNN3 FLNA TFRC LTF STMN1 RTN3 ERO1A HSPB1 PGAM1 TPT1 PA2G4 APOA1 DNAJC8 FKBP10 TXN RPS3 ITGB1 SNRPA1 FH SFPQ TALDO1 CALML5 ALDH1A3 ANXA7 ACTN4 ARHGDIA GLRX3 HSPA5 PRDX4 DLAT MYL6 HPX RHOC PDIA3 CYB5R3 TXNDC12 TUBB LDHA GAPDH EIF4H COX5A CDC42 PRDX6 A2ML1 PABPC1 CFL1 VIM KRT6B HSPA1B CRABP2 PDIA4 CACYBP ATP5F1A NPTN SND1 TMX1 HDGF LRRC59 ANXA5 VCL PPA1 RPN1 EEF2 PPIB PSMA6 LMAN2 HSPD1 CAPN1 COX6B1 HNRNPA0 PDCD10 SH3BGRL3 GLO1 AHCY NOMO2 FSCN1 NUDC CRNN ANXA4 HNRNPDL TPD52 CCT6A SLC3A2 HNRNPR TMED7-TICAM2 PTBP1 KRT8 NAP1L1 CBX3 SUB1 DDX39B ENOPH1 PTGES3 DLD CCT8 MDH1 CTSC ANXA11 ARF1 PCBD1 ENO1 PGK1 PRDX5 RAB7A TLN1 FKBP1A CALR SDHA HBA1 YBX2 ST13 SSB CLTA KHSRP YWHAZ HSP90AB1 PLIN3 KLK3 PROCR JCHAIN CCT5 MLEC MTPN PLS3 SOD1 RPLP0 S100A13 HSPA8 HSPA4 HNRNPC SKP1 TXNRD1 LGALS1 CTSD APMAP CASP14 RPS12 TNPO1 RBBP7 C1QBP HSPH1 PSMD11 ATP5PD LCP1 HBB ACO2 GC GDI2 XPO1 S100A8 CFL2 CBX1 FKBP3 ZPR1 PAEP CSTA MYDGF PUF60 COTL1 PSCA AP2B1 PDCD6IP PRDX2 FABP5 TPI1 KRT9 ITGA3 PSMD2 RPS18 CSTB CAPN2 CLIC1 PRKCSH RALY TUBA1B ANPEP EEF1G ACTG1 S100A11 KRT7 IGLL5 RBMX LCN2 CCT3 TGM3 ATP5F1B NUCLEOLIN RPLP2 HSPA13 GSTO1 RAN HNRNPK PGM5 PCBP2 HNRNPAB RMDN1 CYRIB KRT18 PRDX3 COL6A1 YWHAQ YWHAE CAPZA1 HSPA9 VDAC1 COL1A2 TTR NACA DYNLRB1 P4HB DBI LCN1 NENF LDHB SET MSMB TRIM28 HSP90AA1 PDCD5 CALM2 PSAP FCGBP HNRNPA1 EEF1D TPD52L2 HPCAL1 LETM1 PSMA7 PGLS DYNC1LI1 IMPDH2 CALU GPI ELAVL1 DEFA1 HLA-A RAB11B DSP MIX23 PKM NSFL1C MYL12A RCN1 STIP1 GRN FKBP4 HNRNPA2B1 TXNDC17 UBA52 TF

Column: Table_3.xlsx-networkanalysis_venn-Prostate_glandular_cell_expression
Genes (253): LETM1 PDIA3 CALU ACO2 FKBP10 TPD52L2 ACTN1 HSPE1 PKM YWHAE KRT19 MIX23 TXNDC17 AHNAK RBMX NUCLEOLIN CAPN1 ACTG1 RALY ITGA2 KRT8 DDB1 COX5A P4HB VDAC2 DSTN GET3 UQCRC1 YWHAZ IMPDH2 PGAM1 S100A11 ANXA1 TUBB HSPA8 HNRNPR FLNB UBA1 NSFL1C ALDOA HDGF LRPPRC C1QBP KHSRP DLAT SF3A1 PSMD2 UBE2N UBA52 SET NPM1 KRT7 PRDX6 VDAC1 EIF4H AZGP1 CCT5 RAB7A PGM5 TKT TRIM28 ENOPH1 TFRC MDH1 CSTA PLS3 SFPQ LRRC59 STIP1 PYGB FH CYB5R3 ANXA7 MTPN CACYBP CPNE3 COX6B1 GAPDH PRDX4 NENF HNRNPA2B1 PRDX5 CLTC CBX1 CDC42 RPLP2 PSMA3 ARHGDIA ATP5F1B CTSD RPL12 YWHAQ SND1 FKBP3 PSMA6 PTBP1 PUF60 CD59 HNRNPA0 RPS3 TXN CAPN2 LDHA DYNC1LI1 CLIC1 ST13 APMAP TXNRD1 CRABP2 RBBP7 MYDGF CAPZB PFN1 DBI PA2G4 MYL6 ACAT1 CNPY2 HSP90B1 TPD52 PTGES3 ANXA6 DNAJC8 EIF6 ACADVL SDHA PGK1 GC YWHAB HNRNPAB ALDH1A3 GRN ETF1 HNRNPK KRT18 KLK3 HSPB1 G3BP1 TNPO1 PABPC1 CAPZA1 PDIA6 KRT5 CCT3 PPIB HSPA5 USP14 BSG GPI PPA1 PRDX1 HSP90AB1 CALM2 CFL1 XPO1 PSME1 VCP HSPD1 PCBP2 TBCA SSB CALR SNRPA1 UBQLN1 ATP5PD TLN1 TPT1 SKP1 RPS18 GOT2 PEBP1 ARF1 COL1A2 EEF1G ANP32A SCP2 TPI1 TMX1 HSPA1B SUB1 EEF1D NOMO2 CLTA ENO1 TUBA1B PSAP PDIA4 FKBP1A GLRX3 ANXA11 MANF DYNLRB1 VCL HSPA4 PGLS PRDX3 ANXA3 PRDX2 ELAVL1 APEH KPNB1 PDLIM1 DDX39B ZPR1 PCBP1 DLD ACTN4 GLO1 CFL2 SOD1 CYCS PSMA7 PDCD6IP PDCD10 CCT2 RPN1 CCT6A SERPINA1 GDI2 NUDC LTF HNRNPDL HSPA13 GM2A NME1 LDHB NAP1L1 HNRNPM AHCY ITGA3 ANXA5 PRKCSH HNRNPA1 STMN1 HNRNPC HSPH1 ANXA4 ERO1A RPS12 HSPA9 EEF2 ANPEP ANXA2 CBX3 FKBP4 CANX RCN1 MDH2 PLIN3 CNN3 CYB5B CCT8 ATP5F1A

Column: Table_3.xlsx-networkanalysis_venn-Metastasis_of_prostate_cancer_C1282496
Genes (315): CDKN2A CAV1 EZH2 PIK3CA PTPA PHB1 RNASEH2B SENP1 GAS6 TRPM8 CD163 HSPB2 YBX1 PSMD9 IL2 ETV4 HMGB1 CTCF HGF SLC12A9 MAP2K5 CLDN3 PLAG1 CTNND1 GTF2H1 BLM RDH11 SQSTM1 FLT3LG BRCA2 HSPA5 SRD5A2 HNF1B HOXB13 DPEP1 TNFRSF9 ADAM15 SYBU TNF CYP19A1 MAP3K5 RMDN2 MYC CD44 SPDEF KDM6B PCBP2 CCL2 STAT6 PAEP BECN1 RNASEL GDF15 ASPN EDN1 DLK1 MUC1 PTEN PARP1 ATM SLC28A3 NR3C1 PROK1 PIK3CB PRKN RMDN1 MUL1 CYP1B1 SSX2B PMEPA1 DKK1 EDNRA CASP3 KAT8 IFI27 CYP17A1 BICRA MIP LYPD5 HSPG2 SRD5A1 ATG5 AURKB DPP4 BCAR1 KRAS NKX3-1 MMP2 MTA1 ECE1 EPCAM ADAM9 ASAH1 TMED7-TICAM2 DCTN6 FOSB SPARC HSPB3 NPEPPS CAP1 FLVCR1 SERPINF1 ERG ELAC2 CXCL16 AKR1C3 WNT5A PIP5K1A SAGE1 CTBP1 NUCLEOLIN MET HAVCR2 PPP2R2C CXCR4 CTCFL ICA1 CD274 EGF TICAM2 CXCL12 ULK1 SHBG PPP2R1A FGF2 RUNX2 KHDRBS1 SRD5A3 PRDM4 CLDN4 TWIST1 CXCL8 DRD2 NOTCH1 SNAI2 MAPK8 FSD1L MTRR CTNNB1 MSH6 PYGO2 GLYATL1 HDAC6 ERCC1 S100A4 VEGFC HSD3B1 MSMB CITED2 TRAP1 AHR PMS2 SDC1 SOST KLF4 SEMA3A HSPB1 PKN1 AR AMACR CRP CACNA1G FN1 UBE2I CRYBG1 TGFBR2 DAB2IP LCK ABCC4 PPP1CA BIN1 MCM7 TTR ERBB2 TGM4 SLC45A2 GLRA3 JAK1 PSCA CSE1L MYO1E E2F8 TRAF2 SFMBT2 PRC1 MSR1 KRT13 PROS1 IL6R CXCR6 GNRH1 IRF1 TGFB1 THOP1 DLC1 LRPPRC PALM2AKAP2 ARHGAP9 HIF1A DCTN4 GSK3B CMIP PEBP1 FOLH1 BMP7 PLAU PITX2 CHD8 TNFRSF11B ADRB2 PARP9 TFRC PFKFB4 TMPRSS2 PALB2 DLL3 FMOD REG4 BRCA1 HSP90AA1 TMED7 AGR2 SPARCL1 CBLL2 CAVIN1 EEF1A1 BSG HPN NME1-NME2 UBIAD1 NME1 MMP9 SSX2 CD63 PAQR7 SMC1A PIK3CD EGFR FGFR2 BMI1 CDKN1A DTX3L IL11 GLIPR1 DIO3 COL11A2 KLK3 CAMK2N1 TOP2A IGF1 TRAF4 COMMD3 PRSS3 MYO1C SUZ12 NSD2 ICAM1 DCAF6 VEGFA RELB NDRG1 ESR1 PSAT1 FSD1 PIK3CG OLR1 SATB1 PA2G4 BGLAP CD82 NME2 MMP14 RMDN3 CDK2 KLK4 TRIO TERT LPXN ANXA2 ACP3 ZNRD2 SIRT3 NUP62 TP53 PTGS2 ESR2 SPINK1 BACH1 LIF EBI3 STEAP1 TNPO1 GATA2 FLOT1 BMP6 TUSC3 CCR5 DIAPH3 PARP14 GNMT CDK12 SMARCE1 IL1B PNPLA2 IL18R1 PSAP IL6 CDK5 MMP1 ALB F3 RMC1 SYK AKT1 KLF6

Column: Table_3.xlsx-networkanalysis_venn-Apoptosis
Genes (247): COL6A1 HSPH1 YBX2 BIRC2 OPA1 NOL3 CLU SCP2 HSP90AB1 NUCLEOLIN RHOC CASP8 HSPE1 BNIP3 HRK UBA52 RPS12 GRN BECN1 SNRPA1 CASP2 C1QBP PUF60 TP53 YWHAZ BIRC3 TGM1 PRDX2 CASP5 SFPQ ANXA5 DCD CIRBP ANXA6 PIDD1 STIP1 PDCD5 PSMD2 MOAP1 BMF S100A8 CCT2 COX6B1 SFTPD ANPEP PSMD11 CDC42 TGM3 BID RPLP0 PABPC1 PPP1CA CCT5 CASP1 CTSD TAGLN2 BSG ZPR1 PCBP2 ACO2 CANX TXN TTR CYCS PSMA6 PPIB BAK1 CASP4 BOK GLO1 KRT8 CSTB CCT6A RPS3 PRDX3 PPP2R1A ITGA3 ELAVL1 HNRNPK SH3BGRL3 UBA1 RPS18 HBB USP14 EEF1D HSPB1 SDHA TRAF2 PDCD6IP ARHGDIA CBX3 KLK3 HNRNPA1 CSE1L LGALS1 FKBP1A ACTN4 VDAC2 FLNA ANXA1 HNRNPC CFLAR ALDH1A3 CCT4 TUBB PRDX1 HSPA8 AIFM1 PSMA7 TRAF1 IMPDH2 NME1 ITGB1 APOA1 APMAP TMX1 BBC3 NLRP3 TLN1 DDB1 XPO1 ATP5PD SLC3A2 ANXA7 SND1 MDH1 BCL2 QARS1 PFN1 CRABP2 MANF CLTC TPD52 UBQLN1 FLNB MTPN HSPA5 KRT10 ACAT1 C3 CCT3 PDCD10 EEF2 VCL ANXA4 PIP ATP5F1A SF3A1 CASP6 S100A11 KRT19 PEBP1 KPNB1 GAPDH HTRA2 COX5A DSP LCN2 PROCR NLRP1 NPM1 FKBP4 HSP90AA1 CASP7 SET PA2G4 HSP90B1 TNF CASP14 CRADD CYLD CAPN2 ENO1 PIGR XAF1 COL1A1 BAX PAEP ITGA2 ANXA2 LTF YWHAQ CCT8 TPT1 CASP3 S100A9 AVEN LDHA TFRC DEFA1 VIM HDGF KRT18 YWHAE CSTA ALDOA CFL1 PSAP XIAP CD59 MYDGF PRDX4 EIF6 SERPINA1 RAN SSB YWHAB TRIM28 PDIA3 P4HB RIPK1 CALR BIK CASP9 PRDX5 RANBP1 SOD1 HSPA4 AP2B1 CAPN1 SUB1 NAIP HSPD1 PSCA RIPK3 ANXA11 FH MCL1 STMN1 PRDX6 FADD ANP32A BAD TRADD TF HSPA9 PSMA3 PKM VCP MUC5B SERPINB3 CNPY2 LETM1 MYD88 GPI MALT1 TXNRD1

Column: Table_3.xlsx-networkanalysis_venn-common_between_selected_protein_and_prostate_expression
Genes (16): HSPA5 HSPA8 ACTG1 HSPA9 TPI1 VCP CCT8 GAPDH HSPA4 HSP90AB1 CCT2 PDIA6 HSPD1 ENO1 CCT5 EEF2

Column: Table_3.xlsx-networkanalysis_venn-common_between_selected_protein_and_prostate_cancer
Genes (15): ENO1 HSP90AA1 GAPDH S100A7 HSPA4 HSPA9 EEF2 ACTG1 HSPA8 HSPA5 HSP90AB1 LCN2 HSPD1 VCP CCT2

Column: Table_3.xlsx-networkanalysis_venn-common_between_selected_protein_and_apoptosis
Genes (15): HSPD1 CCT5 HSP90AB1 EEF2 CCT8 ENO1 HSPA5 HSPA9 VCP GAPDH HSP90AA1 HSPA4 CCT2 HSPA8 LCN2
